Paper: PMC10711447
Source: Rummagene, which extracts columns of genes from supplementary tables. Genes are given as human symbols even where the study used another organism, and not in the table's order.

Column: gkad948.nxml--G4-Var_associated_gene_Ensembl_id
Caption: and upstream the TSSs of the most biologically relevant transcripts reported in Ensembl: GRIN2B, SIRT**1**  Summary of the data for the selected G4-Vars from sub-groups A2 and B2GRIN2BF7CSF2SIRT1LHFPL5
Genes (5): SIRT1 CSF2 F7 GRIN2B LHFPL5
